Source: Rummagene, which extracts columns of genes from supplementary tables. Genes are given as human symbols even where the study used another organism, and not in the table's order.

Genes (6): PPIF, CYP1B1, CYP2C19, CYP46A1, CYP3A5, CYP27A1
Column: jox-15-00044.nxml-Table_1-CYP_Family

Genes (5): CYP1A1, CYP2D6, CYP46A1, CYP3A4, CYP27A1
Column: jox-15-00044.nxml-Table_1-Isoform

Paper: PMC11932283
